Paper: PMC11188078
Source: Rummagene, which extracts columns of genes from supplementary tables. Genes are given as human symbols even where the study used another organism, and not in the table's order.

Column: media-1.pdf-8-Gene
Genes (6): BMPR2, CYP1A1, DLL4, FABP4, HK1, PGK1
